Paper: PMC3615727
Gene lists read by software from the paper's tables and supplementary files (Rummagene). Names were converted to human gene symbols, whatever the organism studied; row order is not kept.

Column: cddis201371a.nxml--Symbol
Caption: factor=6.55; P<0.0001, according to the ‘TargetScan' algorithm with 16 predicted targets (Figure 1d and **Table 1**)  List of the top miR-210 predicted targets significantly downregulated in the pmiR-210 A549 cell lineCORO1CDIMT1LELFN2ENOX2FGFRL1GPD1LINF2ISCU1/2MITFNDUFA4SDF2SDHDST6GAL2TMEM20TNPO1VAMP7
Genes (15): CORO1C, COXFA4, DIMT1, ELFN2, ENOX2, FGFRL1, GPD1L, INF2, MITF, SDF2, SDHD, SLC35G1, ST6GAL2, TNPO1, VAMP7
